Paper: PMC9713327
Gene lists read by software from the paper's tables and supplementary files (Rummagene). Names were converted to human gene symbols, whatever the organism studied; row order is not kept.

Column: mmc5.xls-Script-map-Unnamed_4
Caption: Table S4. AUC of 40 code sequences and the comparison of the linearity range of dilution curves with the GwAAP and Script-Map approaches, related to Figure 3Table S4A. The total area fragments of forty tagged protein in the serially diluted yeast lysates.Table S4B. The curves of the best response peptides for 12 proteins detected by SCRIPT-MAP
Genes (12): PFKP HK1 PKM ENO1 PFKM ALDOB HK2 PFKL ALDOA ALDOC PGK1 HKDC1
